Paper: PMC12836389
Source: Rummagene, which extracts columns of genes from supplementary tables. Genes are given as human symbols even where the study used another organism, and not in the table's order.

Column: Table_1.XLSX-Table_S1-Unnamed_1
Genes (12): IL10, IL12B, IL13, IL17A, IL17C, IL18, IL1A, IL2, IL4, IL5, IL6, IL7

Column: Table_1.XLSX-Table_S2-Unnamed_1
Genes (13): IL10, IL12B, IL13, IL17A, IL17C, IL18, IL1A, IL2, IL4, IL5, IL6, IL7, TBXT

Column: Table_1.XLSX-Table_S3-Supplementary_Table_3_The_results_of_MR_analysis
Genes (11): IL10, IL12B, IL13, IL17A, IL17C, IL18, IL1A, IL2, IL4, IL5, IL6
